Paper: PMC12867622
Gene lists read by software from the paper's tables and supplementary files (Rummagene). Names were converted to human gene symbols, whatever the organism studied; row order is not kept.

Column: pnas.2531105123.sd19.xlsx-Dataset_S19-Dataset_S19_DESeq2_differential_expression_analysis_in_normal_vs_ESS_tumors
Genes (1731): PCP4 ZBTB8B CHST11 UGT3A2 DLGAP2 DENND5B FOXD2 ZBED2 ARHGDIG ZNF608 SCN2A ISM2 CGB8 C20orf144 FAM131C HOXC8 PPBP MNX1 FBN3 GRB14 MMP10 LRRN3 SYT9 PNPLA5 KLK6 DDX43 LHB MATCAP2 SEL1L3 IL13RA2 VSNL1 KLK2 PPP1R15B POU2AF2 RNF122 PSG4 DNER KLRG2 SEC14L6 FABP4 SMS BRINP2 MYOD1 CABCOCO1 EEF2KMT TMEM253 SMC4 ENPP2 RET CLEC4E SREBF1 CCDC158 NTN1 LMX1B ELFN2 MYL1 C1QL2 LRRN4 CR2 GGTLC3 FADS6 CD109 NETO1 ABRAXAS2 ADGRE3 COL13A1 ALPK2 HCN4 SLC35D3 TMPRSS13 CYP1A1 TRIM29 PCDHA4 PPP2R2B ABCB4 PROKR1 SERPINB6 ELOVL7 LAD1 AGAP2 C6orf136 ENPP6 KIRREL2 RBM44 PRG2 PRAME HTR6 GAD1 WNT9B BARX1 GUCY2C PCDHGB3 SLC15A4 S100B CAMK2N2 TMEM154 FAM163A PGGHG TRPM6 OTOP3 FHAD1 LRRC75B RASGRF1 PCDHGA9 CABS1 CIROZ GALNT14 NPY COLEC11 HLA-DQA2 L1CAM HENMT1 FOLR3 GLIPR1 DAPK1 CACNA1S NOG KRT16 NFE2 CYP1B1 NFKBID JUND ADD2 PAPLN KAZALD1 ZDHHC11 FGF19 PRH2 PAGE4 FAM131A ACY3 BTG2 ADGRG2 HOXC10 UNC5B GLDC HOXA9 DRAXIN MMEL1 TCF24 NOS1 RNF24 GPR85 ANKS1B NKX2-5 DMBT1 GDF6 SIGLEC16 GALNT8 ISL2 HNF4G TRPC3 SGIP1 AHNAK2 SORCS1 NCALD BPIFB4 TNFSF11 GSG1L DCHS2 ASPHD2 TAC1 CCDC18 PGP CORO1A ABTB3 CNKSR1 PRKCG DPF3 GRIN1 KRT85 BMP7 TP63 GCOM1 GATA6 NSMCE3 HSDL2 TBC1D31 WNK2 HFM1 KLHL30 FOXD1 WNK3 LRRTM4 ICMT MESP2 MLF1 SIGLEC15 RIPPLY2 MMP11 PLAAT5 ARFGEF3 CXCL9 PRR5-ARHGAP8 XDH PRRG2 PRRG4 TDRD12 PRG4 KIF21B C12orf56 RAB39A GRAP2 NPFFR2 MEIOC MLXIPL RGS13 FAP BDKRB1 SLPI CLDN10 SLC9A2 DMBX1 DNAH11 CGB5 MYOG TRIM7 NCAM2 WIF1 LYPD6 SOSTDC1 STRA6 NPTX1 GLIS1 NOL4 ADAM21 ALDH7A1 SLC8B1 UHRF1 PIM1 SUZ12 RASGEF1B NRG3 RGPD2 RGS14 P2RX5 GMPR TUBA3E PTPRCAP INPP4B ALOX12B GSTA2 KCNQ3 WDR97 PLEKHD1 KLF4 PCBP3 CADPS JPH3 SDC3 DPP6 GDF5 DUOX2 KCNB2 AQP11 SDC1 CBLC GZF1 CXCR1 CASQ1 HK3 ARHGAP45 SLC9A4 TRAPPC8 TRNP1 H4C12 CRY1 LCNL1 CACNG1 CYP24A1 LRP8 PELI1 PDE3B KLF11 IQCN PLEKHG6 C2orf72 SCNN1G UBASH3B BNC1 PITX2 HS3ST1 ADAMTSL5 MTNR1A FIGN MUC3A MARCOL SPCS3 GRIA4 RFTN2 SLAMF6 TBX18 ARPC5L TRIM67 TLX1 GNGT1 CRHR2 KISS1 DLL3 CREG2 CRHR1 TIMD4 HOXA11 DIPK1C SYT13 CSTA IGSF1 APLP1 DGKG DLX3 RNF157 ST8SIA4 EVA1A PPP2CB UPP1 SP5 FAXC APOB KLHL38 NECTIN4 BEND4 C1QL1 KIAA1958 TSHZ1 UBXN8 DIO2 ECE2 TEX15 MYC IRF2BPL SWSAP1 GABRA2 HOXC11 NCR1 FASTKD1 OMG REL PKMYT1 DNAJC27 PIK3C2G WNT1 VNN1 VSTM2L ABLIM2 KLRC4 ADAMTS19 FGF5 IRX5 SORCS3 TUBGCP4 TM7SF2 PRSS35 KIR2DS4 NECAB3 CSF2 KBTBD8 CFAP276 TSPAN1 SLC1A3 IL24 CP CCNT1 DNM1 RNF175 HPCAL1 UBD EMD JUN HSD17B4 LYPD1 B3GALT2 DNMT3B PTPN3 IL1RAPL1 SLC6A15 COLEC10 SLC1A6 VAX1 PTPRO UCP1 USP36 OPRD1 SHISA8 PNOC MMP3 CHRM2 FAM124A ZNF784 TMEM158 NKX6-1 GRP IKZF3 FRMD5 ERBB4 IL33R SIT1 KCNK13 ORM1 PPT2 CA7 KLKB1 SYT5 TOB2 CCL19 KLRC1 UBLCP1 TLL1 HTR4 PTPN5 ELAPOR1 PRMT9 C1QL3 RHCG DCAF8L2 PCDHA12 NRSN1 RTN1 SYT17 ALX1 PAK5 SLC5A8 COX6A2 CHI3L1 TMEM45B NIM1K CCKAR TNFAIP8 ANXA8L1 CALCB SPHK1 RASD2 UBTD1 GFI1 CDK2AP1 SIGLEC8 TMEM169 DSC2 GABRR1 CD207 EMX1 PRPH PEDS1-UBE2V1 ANKRD34B TH HRH2 RAD51B CALB1 PITX3 CA4 KIF1A ZDBF2 HOXD13 PAX9 TRIM63 AIRE HOXB8 TMEM185A DUSP19 OVOL2 UGT2B11 NEURL2 ANKRD22 PZP TMEM132E KLF2 SALL1 NELL1 GRPR ANKRD30A KLHDC8B RAMP1 PABPC1L2B KLK8 MCOLN2 ESRRB MSMP POPDC1 SCN7A SLC30A2 TBX22 MACROH2A1 IGSF3 RAB3A SLC6A8 RORC PARD6A AMER2 STMND1 GAS2 GCGR SH2D4B B3GAT2 ENTREP2 ADGRG5 PTPRN CERKL FGF4 HOXC6 IRF4 SRPK1 VSTM5 SAPCD2 KIAA1210 PLEKHN1 JAG2 AREG SKIC8 DMRT2 TNFRSF13C TMEM198 RASEF NOD2 TFPI2 CXCL2 PUS10 BAIAP3 IGFN1 GOLGA8S ELMO2 PAPPA ALX3 SLC35B1 INSYN2B GOLGA7B CPT1B PRRT1 SPRR2F GATM FOXF2 HBD KCNB1 NOD1 KIF14 PEAK3 KCNC2 NKX3-2 KICS2 BHLHA15 ENTPD8 SOCS1 HS6ST1 HOXC5 ASIC1 ZNF804A S100A12 ZFAND5 DOCK11 ADGRF1 ZNF724 BRINP1 EMP2 FOXN4 MYLK4 EML6 KCNA6 TLR1 GSTA1 KLHDC7B IRAK3 CATSPERZ HOXB5 C3orf80 SERINC2 SLC6A12 ORAI2 DYRK3 CYP2A13 TMEFF2 LRRC8E CNTNAP2 CHRNA1 GJA3 TNNT2 MBNL3 BMAL2 NTRK1 FOSB ANXA8 ZNF99 IL31RA ACSL6 PHOX2A PKD2L1 CREM IGFL2 RGS7 CLIC5 PPP2R2C SLC6A3 PTH2 LCN2 CD1E GPRIN1 CRTC3 CAMKK1 KIF5A CDCA7 HPN MFSD2A INA ZNF331 SPINK13 CMKLR2 COL17A1 SLC35F3 CABP7 TTC39A NLRP6 TYRO3 DHCR24 ILDR2 TENM2 MGAM2 NF1 HS3ST6 RGS9 CD36 VPS37B CFHR3 DDN GINS2 SIMC1 TENM1 NKX2-1 GPR158 SRCIN1 TTC8 FCRLA LYPD6B CHST6 RORB AVPI1 AJAP1 TBX5 FGD4 SLC16A6 CFAP418 RIMS2 SFRP5 CNTN2 TXLNB PRDM2 CKMT1B PIGZ DQX1 KCNN3 LRRC26 R3HDM4 ZC3H6 HOXA6 TRIM54 SKIL ARHGAP6 PSG5 AK4 CCDC17 GALNT5 COMP ASIC2 CDX2 ZNF860 BTLA NTSR1 GALNT12 NUGGC KCNE2 TPBGL NAT16 IGF2BP1 PGM2L1 OTOA GRIA2 TLX2 E2F7 EOLA2 LRP2 KREMEN2 SOX14 EPOR GABBR2 DMRTA1 GALNTL6 FDCSP ZNF195 LOC102723407 ISM1 DLX2 SSX2IP STEAP2 SLC6A4 CA10 MYB CHRNA6 GABRP MYH4 FAM167A CTNNA2 LUZP2 ESCO2 C2CD4C EMB MATK ST8SIA2 NMRK2 RUNDC3A JOSD1 MIDN C11orf87 GJD2 OPCML RTL1 CAMK2A MRGPRE TRIM6-TRIM34 C3orf52 ALDH1L2 GLP1R SIM2 HCAR3 CCIN TMPRSS2 P4HA2 AOX1 FBLN7 SPSB4 FGF13 CTAG1B ADRA2C WDR87 DNAAF3 PRSS22 ZNF132 MMP7 CHD9 VGLL2 TRPA1 GRAMD2A MUC2 ELOVL2 KLK11 KCNH8 CBARP CIDEB PER1 CCL22 CACNA1D AGR3 ADAP1 INAVA SLC8A3 CSF2RA YBX2 CFAP221 ZNF140 C4orf50 M1AP SHANK2 MFSD2B TNN GMPPA PTPRR GRAMD1B SLC5A12 CPB1 PCDH20 SMKR1 ZIC3 RASL10A CA12 TJP3 GJB2 SRL MXRA5 CCNB3 CACNG4 CLSPN BDKRB2 SAA1 IL19 ANKRD37 HAGHL EXOG CCDC171 TCL1A AQP9 ADAMTS20 HMBS CDYL2 FGF14 TEN1 ST3GAL4 IL1A ITGB6 LRCOL1 MOXD1 CXCL5 GPR82 CHRNA3 C3orf62 CFAP99 SPINK6 PAX3 SLCO1C1 GAPT EPHX1 CPS1 ZNF441 CXCL11 PCDHA10 MYO16 SEZ6 ATCAY NOTUM KBTBD3 GAB3 NCMAP KCNE5 GABRG3 CDH13 HTR2A CACNA1B CHRNG NR4A2 DUSP7 BRCA2 PRF1 CD164L2 BST2 SLIT1 CTNNAL1 ESYT3 ARMH1 FSIP2 NRXN1 CELSR2 SIX1 HES6 RBM47 LRRC15 ORC5 OTOP2 SLC3A1 TRAF3IP3 PRSS21 HSPB9 OLFM3 IL20 CCL28 VEPH1 BLK GALNT10 ONECUT1 SEMA3E SMC1B BLACAT1 PCDH11X C14orf39 TNFSF4 SKAP1 FAM43B PGA3 SLC7A11 TFEB SHD ERCC6L DGKB CCDC112 IGSF21 TTPA AADACL4 GREM1 MAP7 HOXC9 EPYC CGB2 PLPP2 FGF18 CDON POLR3G KDM6B KCNK2 CRABP2 IRX2 TSPAN13 PCDHA6 ZNF263 KIR2DL1 CNGA1 CDH12 SPANXB1 HDX IER2 EN1 SPATA1 PBX3 SOWAHA GSTA3 LY9 CYP39A1 CGA BARX2 ZDHHC23 PTK6 SIK1 GNAT1 TIMELESS CALY CTH MATN4 WDR72 ACSL1 TNMD OR2A1 ETV3 TENT5A CACNA1I TMEM151A TMTC2 ANO5 GABPB1 KDF1 CER1 ADAMTS6 MMAB ERMN TIMP3 CYP27B1 ICAM5 LKAAEAR1 SOWAHC HORMAD1 CEBPD LTK CFC1 SPX GABRD LHX2 PAX2 ASIC4 NECAB2 EFCAB11 WSCD2 C1QL4 PDE4C PPP1R36 CXCL13 PPFIBP1 CDH26 CTSB VTCN1 PNRC1 SOWAHD DDC FBXO2 IL7 RWDD4 RELL2 KCNA7 BICDL1 CAMP PTPN7 HOXD11 GRM2 SLITRK3 L1TD1 DISP3 PAEP SCAP KIF26B REP15 DAPL1 C4BPB C5 PAX7 CHUK MEPCE SAMD11 POU2F2 FGFR3 NUDT4B ZNF765 REV3L ZMYM3 HAND1 SIRPG SUCNR1 CPNE2 TNFSF12-TNFSF13 CA8 SLAMF9 MSH6 ST8SIA6 ITPRIPL1 COL11A1 ECM1 HLA-DOB EYA1 TRIM71 SCG2 ZIC1 NRIP3 C11orf86 SEC14L4 H4C11 MTCL3 SPINK1 MYO1E RAX KIF5C AP1M2 CUL2 ERICH3 PLA2G2D PAX8 PDE4D HOXA10-HOXA9 CNTN6 PRAMEF18 SLC26A7 TMEM150B DAGLA KRT23 CAMKV AIM2 KCNG1 KLF10 CEACAM21 PABPC1L2A SIGLEC10 PCSK1N FPR2 CSMD1 MICB DSC3 DTX1 MAFF CPNE7 KIF11 KIAA1549L NIPAL1 PTGDS DNAJC5G ADGRE2 MGAT5B SERPINB2 ONECUT2 TSPYL2 CNKSR2 WNT16 RTN4R POTED ING2 HIVEP1 KIR2DL3 BTBD8 AMBN SV2B SLC2A4 XKRX HOXB4 FN3K ALOX15 SYT14 MYH14 MELTF CHRND TFR2 ISL1 MET PYY EPHA5 TFAP2C TMEM119 GIPR PLPPR5 SYNDIG1L PTGES JPH1 ARX TUBA8 DBI WNT10A NR4A3 KRT73 KLHL15 PCDHA5 B3GALT1 PPEF1 ADORA1 CLEC4G OSM EOMES RMDN2 FAM3C POC1B-GALNT4 INSL3 NKG7 APCDD1L COL9A1 PKP1 ADM2 PCDH8 CD79B IHH SLC25A17 CNTNAP3 WNT10B NDST3 PTGS2 SYTL1 APOBEC2 SCNN1B ABCC8 EGR3 INSL5 METTL21C AAMDC FOXP3 TM4SF19 ANK1 GABRA5 RAB27B NR1H4 PKHD1L1 EVPL RRP36 TLR10 TNFSF18 SCUBE2 CES3 GABRB2 SYNE2 ADGRL3 KCNJ15 CCDC144A SIDT2 GRIK3 NR3C2 TAF7L POLDIP3 SULT1C2 SLC6A2 CD24 ADCY8 HOXB6 TGFBR3L PDE1C CUZD1 CPA1 FOS SSTR2 BEND3 DKK1 ZBTB11 CTCFL ADGRA1 IGSF5 CRISP2 SLC6A17 GAL ADGRG3 ZNF680 CFAP184 LBX1 MCM10 JAKMIP1 HMGA1 SLC6A11 ZNF280A PDZK1IP1 CD38 MPP2 KATNAL2 TRIM9 MEGF11 SHISA3 SLC1A2 KCNS1 KCNC1 AURKA LRRIQ1 HGF BIK RUNX3 CRTAC1 SCGB2A1 GFRA2 CSRNP1 SV2C PHOSPHO1 AGBL4 UNC79 HTR7 CKMT1A KIR2DL4 ATP2B3 RTL9 WNT3A PPFIA4 LVRN NKX1-2 VCAN NRTN HTR2B FOXI3 SFRP2 ESRRG PCDHAC1 CCNE1 VWDE HIF3A SLC24A4 HLA-DQB2 CCR7 DRC9 MMP13 CNGA3 UXS1 FGF20 THRSP FXYD5 IP6K3 EDEM3 ERFE PKIB SMPX SSTR5 PROX1 COCH CDH17 TBX15 POPDC3 LINGO3 MAP3K6 GABRQ ESRRA KCNH1 PRSS56 FOXA2 CHRDL1 CDK5R2 ITIH2 GPSM2 MTHFD1L WNT7B KCNJ12 DOP1B NKAIN1 ELAVL3 NEBL PRL CCR6 IGFBPL1 CHMP1B CWH43 ZIC4 SLC4A9 PRKN HAS2 DPH1 IFI27L1 TMEM120A MYH8 PTGES3L-AARSD1 FOXD3 TGM2 MEIOB SLC7A10 IL9R PNMA8B ZFP36 BCAN DOK7 RASGRP1 PVRIG CD8B PGLYRP2 TNFRSF9 MANF NTM EPHA7 NKD2 UNC5CL IGFL3 MYL3 SLC6A20 PPFIA2 CILK1 EFNA2 TM6SF2 UTS2R SLC35F1 NIPAL4 HOXB13 MCL1 CCDC141 CEBPA PTH2R PITX1 MCF2L2 NTRK3 SORT1 GADD45B ZNF66 SCN11A KANK4 PCSK9 PRRX1 GATA5 PI3 FAM111B RETREG1 HOXA10 KLRC2 PIK3R1 CLCN2 RASSF7 FXYD7 EGFL6 ZFPM2 JUNB GPD1 HAL RASGEF1C SCN8A NAXD DGKH CRLF1 UTP14C PPP1R10 SLC4A4 FMN1 LCN10 CNKSR3 B3GALT5 HMOX1 CRB2 TMEM59L NALCN TOP2A PRRX2 TMEM179 FAM131B FCGBP CORO7-PAM16 PLPP4 PLA2G2A LRMDA DUSP4 KCNJ11 EPHA8 CCNO TNFSF15 ICOSLG SYTL5 NUDT5 FCAR VEGFA RRAGD PVALB CSMD3 TMEM200C PLCH2 HOXD10 CNTF LANCL3 EGLN3 KHDRBS2 CCL20 KLK4 DRD2 PAMR1 PRAC2 EEF1A2 STK26 FGF8 BATF3 DAB1 HES1 NLRP2 MYO18B ANKAR RGPD1 SPEF1 SOX11 KIF17 PRSS33 UNC5D TNFRSF18 AGT GALNT13 PARD6B ODAM CDK5 FKBP1B POLQ PRDM12 KLHL17 CHD5 CDH20 TFAP2A HAPLN4 SIGLEC11 HCN2 TM6SF1 CXCL14 EOLA1 PCK1 TEX14 PHEX GABRA3 CNTNAP3B GRIA3 SPRR2E SLN IQUB SLC2A12 KCNK10 DHRS9 ZNF610 MPP4 VIPR1 FREM3 ACOT8 AMZ1 SAMD15 NRXN3 MME CD3E DNAJC22 SEZ6L TMEM156 IL18R1 XG LGR6 NR4A1 SHC3 PCDH9 MZB1 ESRP1 VWA3A PRR35 TFF3 SLC2A3 PAQR4 HOXC4 BCL11B RIPPLY3 FOXP1 KLF3 ZNF157 F12 DACT2 ATP6V1E2 EIF5AL1 CD226 VPREB3 ATP23 PLA2G5 SCARB1 CACNG7 SPOCK1 PRELID2 RTN4RL1 RPS6KA1 PCK2 DYNLT4 RSPH10B AGR2 RNF43 STON2 PDK1 NEFL OTOR LBX2 PTCH2 ASAH2B PABIR3 PCSK1 PLCB1 TMEM97 CD8A FCER2 DMRTA2 KERA PIGH ALX4 WNT4 ETV5 ACER3 CALN1 INSRR ST3GAL5 HS3ST4 OPTC TTN HAPLN2 EPHA10 USP43 PLXNB3 BCHE TLR5 ACSM3 CFAP43 SDS KRT34 AMTN TXN FAM90A1 TRIM55 PDE4A S100A8 ZNF267 AMMECR1 NUDT4 SPTSSB SLC10A4 ETV4 GPR12 SNTG2 LRRTM1 NPTXR HOXB9 HABP2 MYT1 KRTAP2-3 CTAG1A MACROD2 EPOP ZNF431 SALL3 TAGLN3 AGMAT JAKMIP2 RGS19 COMMD3-BMI1 GDA TP73 MMD2 MOV10L1 CFC1B LHX1 ETV1 SHISA6 NAF1 FAM163B TMIGD2 NEK6 SLCO4C1 ELFN1 SMCO3 TRIM46 SPTA1 KLK7 RASAL1 FBXL16 PSD2 PRKACA TNFRSF21 GFRA4 CIDEA GPAT2 FMO4 MID1IP1 POU5F1 NXPH4 ALK TBX4 ELMOD1 IL12RB2 B4GALNT3 HJV CHRNA5 DNAH10 ASCL2 TAB3 KCNJ4 OVCA2 NRG1 KCNK4 AKR1B10 SH2D5 MYH15 MYBPH SAA2 GRM4 ANK2 TCF7 DMP1 VPS13B USP15 FGL1 TXNDC9 MISP3 SNX10 ANKRD63 ODAPH CRABP1 ERBB3 IL2RB NPY5R IRX4 VCX3B EFCAB12 VXN KCNA2 MATR3 CYP4F22 KLRC3 MARCO GYPE KCNC3 ZUP1 RNF17 SHISAL1 DSCAML1 PTPRT GATA3 KLK5 UAP1L1 CLMB ZNF275 PFKFB1 EGR1 FFAR2 TRMT9B FOXO4 OR2W3 HHIPL2 LMO1 KLRD1 SLC15A1 SGK1 SHOX2 RELN BHLHE23 SLC52A1 DPP7 CENPVL3 SEMA3F RBBP8 SOST HOXB7 PLPPR4 PDE6C COL19A1 AQP5 H2BC9 GJB6 COL20A1 FPR1 ZCWPW2 ARID3C SERPINB7 MAPT CHI3L2 KCNQ5 CNTN4 KCNQ2 LMX1A HMX1 KRT5 WNT2 NFE2L2 LRRC71 SLC4A11 BANK1 KRT86 CFAP95 MSLN SUSD4 POTEH TRPM3 GLT1D1 MANSC4 TNNI1 ITPKA IRX1 LHX9 TBC1D26 MAL OBSL1 RASSF10 MYBPC1 MIPOL1 SNCB LRRTM3 MINAR2 DCX B3GAT1 STMN2 GLYATL1 MEFV TLCD3B PROK2 RHOBTB3 CEACAM3 MYL10 MAFA PKD1L2 MYCL SYDE2 SMTNL2 DCBLD1 E2F8 TMEM132D SRMS DRC4 KCNJ13 PAGE2B MYBPC2 AK5 RSPH10B2 CXXC5 SLC14A1 DNAJB13 CHRNA9 AGMO ONECUT3 OTULINL CCK RBM24 CELSR1 B3GNT8 FCGR3A SIX3 SLITRK5 CBLN2 GTSF1 MS4A1 UGT8
